Paper: PMC10950785
Source: Rummagene, which extracts columns of genes from supplementary tables. Genes are given as human symbols even where the study used another organism, and not in the table's order.

Column: 43587_2023_560_MOESM3_ESM.xlsx-Figure_3-Unnamed_2
Genes (8): CCL19, IL6, CXCL2, CCL5, CCL22, CCL20, IL11, IL9
